Paper: PMC4356593
Source: Rummagene, which extracts columns of genes from supplementary tables. Genes are given as human symbols even where the study used another organism, and not in the table's order.

Column: pone.0119333.s011.pdf-1-Unnamed_0
Caption: or directionality of associations in our Australian Aboriginal population, we have provided information in **S2 Table**  SNP associations at P <0.01 observed in the WA Aboriginal study population for genes previously reported* to achieve P <5×10-8 (or P <10-5 shaded grey) for association with BMI in other populations.Bold indicates a SNP hits observed in the imputed but not the genotyped data, including at DICER (P <10-6).(PDF)  Click here for additional data file
Genes (23): GLYAT, RAD23B, GRIK1, SH2B1, MC4R, SLC39A11, KCTD15, KLF9, AKAP6, BMP2, ZNF169, MAP2K5, GP2, PAX6, STK33, GIPR, FTO, ANKS1B, NALF1, BDNF, SPRY2, MTCH2, SEPTIN9
